Paper: PMC11780320 (part 13 of 15)
Source: Rummagene, which extracts columns of genes from supplementary tables. Genes are given as human symbols even where the study used another organism, and not in the table's order.

Column: ALZ-21-e14375-s003.xlsx-modules_PDD-M20_Unassigned
Genes (998): AAK1 AARS2 ABCA2 ABCE1 ACAN ACAP3 ACBD3 ACE ACOT13 ACOT7 ACOT9 ACOX2 ACSL4 ACTL6A ACTN2 ACTR2 ADAM10 ADAM11 ADAM22 ADAP1 ADARB1 ADCYAP1R1 ADGRL3 ADI1 ADRA2A ADSS2 AFG1L AGFG2 AJM1 AKAP8 AKR7A3 AKT1 AKT1S1 AKT2 ALAD ALDH16A1 ALDH1A2 ALDH1A3 ALDH1B1 ALG2 ALKBH4 AMDHD2 AMFR AMPH AMZ2 ANAPC1 ANKH ANKRD13A ANKRD46 ANO6 ANP32B ANXA5 ANXA7 AOC3 AP1B1 AP2A1 AP2S1 AP3B2 AP3M1 AP3S1 APBB1IP APCS APOB APOBR APOC3 APOE APOL2 AQP1 ARAP1 ARF3 ARF5 ARFGEF3 ARFIP1 ARFIP2 ARHGEF40 ARL6IP1 ARL8A ARMC10 ARMH3 ARR3 ARRDC1 ARSB ASNS ASPHD1 ASPSCR1 ASRGL1 ASTN2 ATG4B ATG5 ATP13A2 ATP2B4 ATP5ME ATP6V1C1 ATP6V1D ATP8A2 ATPAF2 ATXN2L AUH AUP1 AVEN B3GLCT B4GAT1 BACC1 BAG2 BAX BDH1 BGN BLMH BLOC1S3 BLVRB BMPR2 BPHL BPNT1 BPNT2 BRD3 BRK1 BSCL2 BTF3 BTN3A3 C12orf57 C1QA C1QC C4B C4BPB C5orf22 C6orf47 CA11 CA14 CA2 CABLES1 CABP1 CADM3 CAMK2B CAMK2G CAMK2N1 CAMP CAND2 CAPZA2 CAPZB CARMIL2 CARS2 CASKIN2 CASTOR2 CBLN4 CBR1 CBR3 CBR4 CC2D1A CCDC28A CCDC51 CCDC88A CCS CCT6A CD200 CD59 CD82 CDC42EP1 CDC42EP4 CDH13 CDH20 CENPV CEP170 CEP170B CEP290 CGGBP1 CHKA CHKB CHML CIB1 CISD3 CKMT1A CLCN4 CLDN11 CLDN5 CLEC3B CLTA CLTC CLTCL1 CLYBL CNBP CNDP1 CNKSR2 CNN1 CNN3 CNPY4 CNRIP1 CNTN2 COA6 COASY COL18A1 COL1A1 COL1A2 COL4A1 COL6A1 COL6A2 COPRS COPS4 COPS6 COQ7 COX5A CPM CPNE4 CPNE5 CPOX CPPED1 CPT2 CRIP1 CROCC CRP CRYGD CRYZ CSMD2 CSNK1A1 CSNK1E CSPG4 CTBP1 CTNNA3 CTNNBIP1 CTSF CUL2 CUL5 CYB5R1 CYB5R2 CYB5R3 CYP27A1 CYP4F11 CYSTM1 CYTH3 DAAM2 DAGLB DAPK3 DARS2 DAZAP1 DBR1 DCAF1 DCC DCHS1 DCP2 DCPH1 DCTN1 DDAH2 DDRGK1 DDX20 DDX24 DDX5 DECR2 DENND5A DHRS1 DHRS13 DHX57 DIRAS2 DKC1 DKK3 DMAP1 DNAAF10 DNAAF9 DNAJC9 DNM1 DNPEP DOC2A DOCK1 DOK1 DOP1A DPF2 DR1 DST DTYMK DUSP23 DYRK1A EARS2 EDIL3 EEF1D EFR3A EFTUD2 EHD2 EIF2B1 EIF2B3 EIF2S3 EIF3A EIF3C EIF3M EIF4A3 EIF4EBP1 ELP2 EML2 EML4 ENG ENPP6 EPB41L2 EPDR1 EPHB3 EPHX1 EPHX2 ERBB3 ERG28 ERGIC1 EXOC2 FAHD1 FAM3C FAM8A1 FARSA FARSB FBLIM1 FBLN7 FBP2 FBXL16 FBXO31 FBXO42 FCN3 FDPS FEN1 FGA FGB FGF1 FGG FLAD1 FMOD FOXRED1 FRMD5 FRRS1L FSTL1 FUBP1 FUBP3 FUCA1 FXR1 G3BP1 GAA GABPA GABRA4 GADD45GIP1 GAK GALK1 GAMT GANAB GAPDH GAS2L1 GATD1 GBE1 GBF1 GCA GET3 GFM1 GFRA2 GGACT GGT1 GIMAP1 GJB6 GLB1 GLIPR2 GLRX GLUL GNA13 GNAI1 GNAO1 GNB1L GNB2 GNB4 GNG10 GNG4 GNS GOLGA7 GOLIM4 GOLM2 GOSR1 GPATCH11 GPC6 GPN1 GPR162 GPRIN3 GPT GPT2 GPX1 GRB2 GRHPR GRID1 GRIK2 GRIN2A GRM3 GSKIP GSTK1 GSTM2 GSTT1 GSTT2 GTF2B GTF2I GUCY1A1 H1-4 H3-3A HAAO HACL1 HAPLN1 HAPLN2 HBB HCLS1 HDAC11 HDDC3 HEBP2 HECTD3 HEXB HEXIM1 HGS HINT1 HINT2 HINT3 HIP1 HIP1R HLA-B HLA-C HLCS HMGA1 HMGB1 HNRNPM HOGA1 HP1BP3 HPCA HPX HRG HS1BP3 HS6ST1 HSBP1 HSCB HSD17B10 HSD17B12 HSPB1 HSPB6 HTRA1 HYI IDH3B IFI35 IFIT3 IFT25 IGFBP2 IRF2BPL ISOC2 ISY1 ITFG1 ITGA6 ITIH2 ITM2B ITPRID2 JOSD2 KANK3 KBTBD11 KCNC3 KCND3 KCTD1 KLK6 KPNA3 KPNA6 KRT16 KRT222 KRT5 KYAT3 LAMTOR2 LAMTOR3 LCLAT1 LDB3 LDHD LENG1 LGALS3 LGALS9 LGI1 LGI4 LIG3 LIME1 LMAN1 LPCAT1 LPCAT4 LRP1B LRRC57 LRRFIP1 LRRTM1 LSM3 LSM6 LSS LTF LY75 LYPLA2 LYRM4 LYRM9 LYSMD1 LYZ MACROD1 MACROH2A1 MAG MAGED2 MAGI3 MAN2A2 MAN2B2 MAOB MAP1LC3B MAP3K13 MAP3K3 MAP4K2 MAP6D1 MAPK15 MAPRE3 MATR3 MAVS MBLAC1 MBOAT2 MCAT MCCC2 MCEE MCTS1 MDGA2 MDK MDP1 ME2 MEF2D MEGF8 MFAP2 MGAT1 MGLL MGST2 MIEN1 MINDY2 MINK1 MINPP1 MLYCD MMAA MMP9 MMUT MOCS1 MOCS3 MOSPD2 MOV10 MPO MPP1 MPZ MRFAP1 MRGPRF MRPL16 MRPL19 MRPL43 MRPL53 MRPL55 MRPS28 MRTFA MT1F MT1H MT1X MTA1 MTARC2 MTIF3 MTMR10 MTMR2 MTRES1 MTURN MUSTN1 MYL9 MYO1D NAA20 NAAA NAGK NAXD NCAM1 NCAN NCBP1 NCBP2 NCDN NCKIPSD NDRG3 NDUFA6 NDUFB4 NDUFS2 NDUFS7 NECAB1 NECAP2 NEFL NFASC NFYB NIPSNAP1 NIPSNAP3B NISCH NIT1 NLGN3 NME1 NOL3 NPM2 NQO1 NRAS NRBP2 NRDC NRGN NRXN3 NT5C NT5C3B NTAQ1 NTNG2 NUDT14 NUDT21 NUP133 NUP43 NUP98 NXN OAT OCIAD1 OLFML1 OPA1 OSBP2 OSBPL7 OSTF1 OTUB1 OTUD6B OXSR1 P2RX7 PABPC1L2A PAFAH1B2 PAFAH1B3 PANK1 PARVA PAWR PBLD PBXIP1 PCBD1 PCBD2 PCDH10 PCDH17 PCYOX1L PDE4DIP PDF PDLIM2 PDXP PEF1 PES1 PEX1 PFN2 PGLS PGM1 PGP PHKG2 PHYKPL PIPOX PIR PKM PLAAT3 PLCD1 PLD2 PLEK PLEKHA6 PLEKHB2 PLEKHG3 PLIN3 PLPP3 PLSCR3 PLXNA1 PLXNA3 PLXNA4 PLXND1 PMP2 PNCK PNMA6F PODXL PODXL2 POGLUT1 POLR2E POLR2G POLR2H POTEF PPCDC PPM1A PPM1J PPM1L PPOX PPP1R12A PPP1R1B PPP1R21 PPP2R5B PPP2R5C PPT1 PRCP PRDX2 PREX2 PRKAB1 PRKAG1 PRKAR2A PRMT5 PRPH PRRC1 PRRT3 PRX PSAP PSAT1 PSMB2 PSMB9 PSMD7 PSMD8 PSPH PTBP1 PTER PTGFRN PTGS1 PTK7 PTP4A1 PTPN12 PURA PYCR3 PYGM QNG1 RAB11A RAB18 RAB29 RAB2B RAB31 RAB33B RAB3B RAB3D RAB5A RAB5C RAB9A RABGAP1L RAC3 RAD23B RALBP1 RAP1B RAP1GAP RAP2A RAP2B RASA3 RBFOX3 RBKS RBM10 RBM28 RBM3 RBM39 RBX1 RCAN2 RCCD1 RELA RENBP REPS1 RETSAT RFC1 RFK RGCC RGMB RHOG RIMS3 RIN1 RINT1 RLBP1 RNF141 RNF20 ROBO2 ROMO1 RPA2 RPAP1 RPIA RPL14 RPL31 RPL34 RPL35 RPL36 RPL38 RPL5 RPL8 RPP30 RPS11 RPS13 RPS16 RPS19 RPS27L RPS4X RPS6KA1 RPS6KA3 RPS9 RRAS RRS1 SANBR SAR1A SART3 SASH3 SBF2 SCAMP2 SCCPDH SCFD2 SCN3B SCO1 SCO2 SCOC SCRN2 SCYL2 SDHB SDR39U1 SEC11C SEC13 SEC14L2 SEC22B SEC61B SEH1L SELENOH SELENOM SELENOP SELENOW SEPTIN5 SEPTIN6 SEPTIN7 SESTD1 SEZ6L SF3B3 SGSH SH3BGR SH3GLB2 SH3RF1 SHC3 SIGMAR1 SKIC3 SLC12A2 SLC12A7 SLC18B1 SLC1A2 SLC23A2 SLC25A12 SLC25A20 SLC25A23 SLC25A25 SLC25A42 SLC2A1 SLC30A3 SLC38A1 SLC44A2 SLC5A3 SLC66A2 SLC6A8 SLC7A11 SLIRP SMARCA4 SMG1 SMG9 SMPD1 SMPX SNAP23 SNF8 SNRPD3 SNRPE SNTB2 SNU13 SNX12 SNX14 SNX17 SNX2 SNX27 SNX3 SOD2 SORCS1 SORT1 SOX10 SPA17 SPAG1 SPAST SPECC1L SPEG SPG7 SPP1 SPRYD7 SRI SRP14 SRP9 SRPRA SRSF1 SSR4 ST7 STAG2 STAMBP STAT6 STAU2 STIM1 STK10 STON2 STRADA STX6 SUGT1 SULT4A1 SUMF2 SURF4 SYBU SYN2 SYNGR1 SYNJ2 SYNJ2BP SYT13 SYT2 SZRD1 TANC1 TARS3 TBC1D5 TBC1D9 TBCEL TBR1 TCEAL7 TCERG1 TDP2 TENM3 TERF2 TEX264 TFE3 THEMIS TIAL1 TIMM13 TLNRD1 TMA16 TMED4 TMEM109 TMEM132D TMEM143 TMEM214 TMEM245 TMEM275 TMEM63A TMEM65 TMLHE TMT1A TMX2 TNPO3 TNS2 TOR1AIP1 TP53I3 TPD52 TPGS1 TRAPPC12 TRAPPC3 TRAPPC4 TRAPPC5 TRAPPC6B TRHDE TRIM21 TRIP6 TRIQK TRMT1 TRMU TSLIG3A TSN TSPAN14 TSPAN8 TSPYL1 TSR1 TSTD1 TTBK2 TTC7B TTC9C TUB TUBB6 TUBGCP2 TUBGCP3 TXLNG TXNL4A UAP1L1 UBE2A UBE2D2 UBE2D3 UBE2E2 UBE2V1 UBE2Z UBTD2 UCHL5 UCK1 ULK3 UNC119B UNC5A UPF2 UQCRC2 UROD USP25 USP30 UVRAG VAMP1 VCL VPS25 VPS29 VPS35L VPS36 VSTM2B VWA8 WASF2 WASHC3 WDFY2 WDR11 WDR12 WDR33 WDR45B WDR54 WDR82 WNK3 WRNIP1 WWP2 XPO7 XPOT XRN2 YLPM1 YRDC YTHDF2 YWHAZ ZC3H13 ZC3H4 ZC3HAV1 ZCCHC3 ZDHHC5

Column: ALZ-21-e14375-s003.xlsx-top_25_hubs_PDD-Hubs_M1
Genes (107): A1BG ABCA5 ABI1 ABI2 ACAD8 ACTR2 ALOX5AP ANXA1 AP1S2 ARL15 ATP5F1D ATP5IF1 BABAM2 BAIAP2 BAIAP3 BIN1 BNIP3 BTN2A1 CACHD1 CAPN5 CAVIN1 CCDC85A CD163 CLCN6 COLGALT1 CORO1A CSNK2B DAB2 DGKB DPP6 EFNB3 EML6 EXOSC2 F13A1 FAM241B FKBP8 GLDC GNAL HARS2 HDAC5 HNRNPH1 ICAM5 IDH2 IGBP1 IVD KANK2 KCNA4 KCNJ6 KCTD16 LMOD1 M6PR MAPRE3 MBOAT7 ME3 MFGE8 MRC1 MRPS24 MTSS2 NBN NIBAN1 NLGN1 NPTXR NPY NT5DC3 NYAP2 PCDH1 PCSK2 PENK PLCB3 PLXNC1 PNOC PNPLA8 PPP2R2D PRCC PRKCD PRMT8 PTPN2 PTPRA PTPRN PTPRN2 RAB3C RBM22 RC3H1 RDH13 RPL30 RTN4IP1 SCAI SLC17A7 SNAP25 SPATA20 SPIN1 SRSF2 SRSF9 STRN SYNE2 SYNM TBC1D22A TMEFF1 TMEM132B TOM1L2 TRIM32 TRMT10C TTC19 UBXN10 USP12 YJEFN3 ZSCAN18

Column: ALZ-21-e14375-s003.xlsx-top_25_hubs_PDD-Hubs_M2
Genes (58): AFG3L2 ANKS1B APMAP ARFGEF1 ARFGEF2 ATP2A2 ATP5F1C CACNG3 CRELD1 DGKG DNAJC11 ELFN2 EMD EPB41L1 ETFDH EVI5 FRMPD4 GOLGA2 GRIPAP1 GRM5 KCNQ3 LONRF2 LZTS1 MCU MRPL20 MRPS5 MTHFD1L MTX3 NDUFA9 NDUFAF1 NDUFB10 NKIRAS1 NOS1 OGDHL PITPNM2 RASGRF1 RASGRF2 RPN1 RUSF1 RUVBL2 RYR2 SLC8A1 SLC9A6 SLMAP SMPD3 SNPH STX5 SUPV3L1 TBK1 TBL2 THNSL1 TIMM50 TMEFF2 TMPO TOMM40 TRIM46 WDFY1 WDR41

Column: ALZ-21-e14375-s003.xlsx-top_25_hubs_PDD-Hubs_M3
Genes (54): ACIN1 ALKBH5 ARPP19 ATF2 BLOC1S5 CALM1 CDC37 CLIC1 COX15 CRYBG3 CSRP2 CTNNA1 CWC15 FKBP3 FTH1 HP IRF2BP2 ITGB1 JMJD7 JPT2 KIAA1143 KIF13B KIF5B MED1 MRPS15 NACAD NASP NDE1 NHSL2 NUP153 PIP4K2A POLDIP3 PPP1R11 PPP1R2 PSIP1 PSME3IP1 PSME4 PTMA PTPRC RDX RRBP1 SEPTIN10 SF3B2 SHTN1 SLC25A22 SMNDC1 STBD1 TCEA1 TPPP TRIR TWF1 WDR44 WNK1 ZHX3

Column: ALZ-21-e14375-s003.xlsx-top_25_hubs_PDD-Hubs_M4
Genes (111): ADCY1 AGAP2 AGAP3 ANTXR1 ARHGAP39 ARHGEF2 ARVCF ASIC1 ATG9A ATP5F1B BCS1L BRAF CADM2 CBARP CCDC177 COQ10A COQ9 CORO2B CPT1A CYC1 DAP3 DCAKD DLGAP3 DOCK3 ERMP1 ETHE1 FAF2 GBA2 GGT7 GNAI2 GNAZ GPSM1 GRM2 HNRNPH3 IDH3G IGSF8 IRS2 KIFC2 KLHL26 KRAS KSR2 L1CAM LAMB2 MAP2K7 MARS2 MAST3 MFF MFN2 MLF2 MOGS MT-ND3 NDUFA2 NDUFS3 NGEF NRXN2 NSMF OGDH PAM PEX2 PGAM5 PGRMC2 PHB1 PHB2 PITPNC1 PLXNA2 PMPCB PMVK PNKD POR PPP1R3F PPTC7 RAB37 RAB4B RAP2C RBM12B RDH14 RIMS1 RPF2 SFXN3 SGPP1 SHANK1 SHANK3 SIRT3 SLC1A1 SLC8A2 SRC SSBP1 STT3A SUMO1 SUN2 SURF1 SV2B SVOP SYN3 TBC1D10B TCF25 TECPR1 TM9SF4 TMEM222 TMEM63C TRA2A TRIM3 TSC2 TSPAN7 UQCC3 UQCC4 UQCRC1 VMA22 VPS4A VPS51 WDR37

Column: ALZ-21-e14375-s003.xlsx-top_25_hubs_PDD-Hubs_M5
Genes (45): AASDHPPT ACOX3 ADO ARPC4 ARSA BCAN BCKDHA CA8 CAPN1 CPNE9 CRYZL1 CTBS DNPH1 DUT ECI1 EIF6 ENTPD2 FGFR3 GGT5 GMPPB GSS KCMF1 MAGI2 MAN2C1 METTL26 MVD NIBAN2 NOP16 NUDT2 OSGEP PAXX PITPNA PLCG2 PRPSAP2 PSMB4 PSMB5 PSMB6 QTRT1 RPS28 SH3BGRL3 SIAE TECPR2 TOLLIP UBE2B ZFYVE21

Column: ALZ-21-e14375-s003.xlsx-top_25_hubs_PDD-Hubs_M6
Genes (150): ABCF1 ABCF2 ADD2 ADRM1 AIMP1 AKAP12 AKAP6 ARGLU1 ATP6V1E1 ATP6V1G1 ATXN2 BOD1L1 BRD4 BRD8 BSG BTD C18orf32 C1orf52 CALR CAMSAP2 CBX3 CBX5 CCDC91 CCSAP CHMP4B CLIP1 CMC1 COBLL1 CORO1C CRACD CROT CTTNBP2NL DDX39B DGUOK DNAJC7 DNAL1 EIF2S2 EIF3G EIF4B EIF4G1 EIF5B ELAC1 EPB41 EPRS1 ETNK1 EWSR1 FAM120A FKBP15 GCSH GFER GTF2F1 HDAC2 HIRIP3 HMGN1 HTATSF1 IFI27L2 IFT74 IFT81 LASP1 LDHB LRRC59 MAP1A MAP6 MARCKSL1 MAST4 MOCS2 MTDH MTPN MYDGF N4BP1 NAPB NEBL NF2 NOLC1 NOTCH2 NUCKS1 NUDC NUP214 NUP62 PABPC1 PAG1 PALM PDAP1 PEX19 PHAX PHYH PIK3R1 PNN PPIG PPP1R1A PPP4R2 PREPL PRRC2A PRRC2C RAB23 RAB6B RBBP6 REPIN1 RNMT RPS21 RSF1 RSL1D1 RTF1 RTN1 SALL2 SDC4 SELENOS SEPTIN9 SGIP1 SKP1 SLC16A1 SLK SLTM SMARCC2 SMARCE1 SNCG SPAG7 SPARCL1 SPATA33 SPTBN1 SRRM1 SSR3 STUM STX3 SUMO2 SUMO3 SYNCRIP TAOK3 TCEAL1 TCEAL2 TCEAL4 TCEAL5 TCOF1 THG1L THRAP3 TMF1 TMOD2 TOX TSPYL4 TTC1 TXLNA TXN UBAP2 USP8 VAPA VAPB VSNL1 WBP4 WDR48 XRCC4

Column: ALZ-21-e14375-s003.xlsx-top_25_hubs_PDD-Hubs_M7
Genes (199): ADCY5 ADD3 ADGRB2 AFTPH AIFM1 AKAP1 AKAP5 AKAP9 ALG5 ANK2 ANO3 APOOL ASPNAT ATP5MC1 ATP5PD ATP5PF ATRNL1 AURKAIP1 BASP1 BCAP29 BCL2L13 BECN1 BLTP3A BSDC1 C1QBP C1orf21 CAMK2A CAMK2B CAMK2G CAMSAP1 CANX CASD1 CASKIN1 CCDC47 CCDC90B CD46 CDC50A CEND1 CHCHD4 CHCHD6 CHGB CHRM1 CISD1 CISD2 CLGN CLPTM1L CLPX COG1 COX20 COX5B COX6C COX7C DLD DNAJA1 DNAJA3 DNAJA4 DNAJB14 DNAJC19 EIF4ENIF1 ELAPOR1 ELMOD1 ERC2 ERLIN2 FAIM2 FAM114A2 FOXJ3 GABRD GAP43 GCC2 GLRA3 GOPC GPM6B GPR158 H1-0 HCN1 HEATR5B HOOK1 ICA1 ISCU JPH1 JTB KCNMA1 KIAA1671 KIDINS220 KIF3A LETM1 LMBRD2 MAP9 MIA3 MICOS13 MIMS1 MINDY1 MKRN1 MLEC MPP7 MRPL39 MRPL47 MRPS23 MTUS2 MXRA7 NDUFA10 NDUFA3 NDUFA8 NDUFB11 NDUFB5 NDUFB6 NDUFB9 NDUFC2 NDUFS4 NDUFS6 NDUFS8 NDUFV3 NFXL1 NNT NSG1 NSG2 NUCB2 NUP155 ORMDL2 OSBPL8 OXA1L PALM3 PCLO PCP4L1 PDHX PDK2 PEG3 PELO PET117 PEX14 PIGBOS1 PLA2G12A PLEKHO1 PNMA2 PPP3CA PRKCE PRRT2 PSD2 PSD3 PURG PYURF RAB12 RAB3A RANBP2 RB1CC1 RNF175 RPL17 RPL21 RPL28 RPL4 RPL6 RPS27 RPS3A RPS6 RTN3 SARAF SATB2 SCAMP1 SEC62 SEPTIN3 SEZ6L2 SFXN1 SGIP1 SLC12A6 SLC17A5 SLC33A1 SLC39A10 SLC39A6 SLC39A7 SLC6A15 SLC7A14 SLC8A1 SLITRK5 SMCR8 SPART STRBP STX18 SYAP1 TBC1D14 TDRKH TGOLN2 TMED2 TMEM126A TMEM161B TMEM181 TMEM192 TMEM35A TMX1 TMX3 TOMM70 TRAPPC14 TRIO UQCC6 UQCRB VMP1 VSTM2A WDR53 YTHDF1 ZNF638

Column: ALZ-21-e14375-s003.xlsx-top_25_hubs_PDD-Hubs_M8
Genes (72): ACACA ALG1 ARCN1 ARHGAP1 ARHGAP35 ARHGEF37 ARMCX3 ATG2B ATP6V1H C1orf53 CERS2 COMMD9 COMT CRTAC1 CSTF2 DCTN4 DDN DRG2 EEFSEC EHD1 EIF2B5 EIF4A2 EPM2AIP1 ERP44 EXOC3 EXOC8 FASN GFOD1 GIPC1 GSPT2 GTPBP1 HECTD1 HGH1 HTT KLHL22 LANCL3 LGALS1 LGALSL LRP1 METAP1 MICAL1 MOB4 MTOR NMRAL1 NUDT4 NUP188 PC PCBP1 PCSK1N PLEKHF2 PRKN PTPRS RPS25 SEPTIN5 SFN SHMT2 SMU1 SPG21 STK38L STUB1 TBCK THBS4 TJP1 TMEM258 TTYH1 UBL3 UBR2 VIPAS39 VPS11 WDR18 XPO4 ZYG11B

Column: ALZ-21-e14375-s003.xlsx-top_25_hubs_PDD-Hubs_M9
Genes (150): ADA ADSL AHNAK ALB AMPD3 ANXA3 ANXA4 ARHGDIA ARHGDIB BCL2L2 C3 CACYBP CALCOCO2 CAPN2 CARS1 CCAR1 CCDC12 CCDC124 CCDC9 CD53 CFI CFL1 CFL2 CHMP2A CHMP4A CHORDC1 CLIP2 CNKSR3 CPNE3 CSRP1 CSRP3 CYRIB DDAH1 DENR DNMT3A DYNLL2 EEA1 EIF3J ENO1 ENSA EZR FABP3 FBP1 FRG1 GATM GBP2 GDI1 GDI2 GGCT GLOD4 GLUD1 GMDS GMFB GMFG GPALPP1 GPX4 HADH HDGF HIBCH HNMT HSPA1A HSPA4 HSPB8 HSPE1 HSPH1 IDH1 IDI1 ILF3 IMPA1 KATNAL1 KTN1 LMNB1 MAPDA MAPKAPK2 MARCKS MAT2A MIER1 MINDY3 MSN NEDD8 NMI NOL7 NPC2 NUDT5 OLA1 P4HB PA2G4 PAICS PAIP2B PAK2 PARD3B PARK7 PCNA PDCD5 PDIA4 PEBP1 PGK1 PHACTR3 PICALM PNPO PPA2 PPIB PRKRIP1 PSMA2 PSMA3 PSMA4 PSMA6 PSMB7 PTGDS PTPRZ1 PYM1 RAB21 RACK1 RBM17 RCC2 RCSD1 RIOX2 RMDN3 RO60 RPS27A SEPTIN11 SERPINB8 SERPINF1 SET SF3A1 SH3BGRL SNRPD2 SPEN ST13 STAM STIP1 SUPT5H TIGAR TLE4 TMOD3 TOP2B TPR TPT1 TRMT6 TSNAX TXNL1 TYW5 UBE2M UBFD1 VBP1 WBP2 XPNPEP1 ZC3H18 ZFR ZMAT2

Column: ALZ-21-e14375-s003.xlsx-top_25_hubs_PDD-Hubs_M10
Genes (45): ACO1 ACY1 AK2 AKR7A2 ALDH9A1 CAPZA1 CNDP2 CREB1 CRK DAG1 DFFA DPYSL3 DPYSL5 FCHO2 FN3K FPGT FSCN1 FUCA2 GMPR2 HDDC2 HEBP1 IQGAP1 KHSRP LAP3 LGALS3BP MAPK1 MAPRE1 MEMO1 NAGA NHERF1 NPEPPS PIN4 PNP PPP5C PRKG1 RBBP9 RSU1 SPTAN1 SRM TALDO1 TKFC TLN1 TTC9 UFD1 VWA5A

Column: ALZ-21-e14375-s003.xlsx-top_25_hubs_PDD-Hubs_M11
Genes (85): ACTR1B AP1G1 ATG4C ATIC ATP6V1G2 BCAS2 BMI1 CCT3 CCT4 CDH11 CFAP298 CHID1 CIAPIN1 CMTR1 CSK CWF19L1 CYRIA DCTN6 DDX1 EIF5 EPS8 FAM76A FGFR2 GNPTG GPKOW GSPT1 IGFBP7 IL16 IMPDH2 ITGA5 ITGAM LMCD1 LZTFL1 MBD3 METTL3 MNDA MSI2 NAP1L4 ORM2 OSCP1 PALLD PDLIM4 PGAM1 PHPT1 PHYHIPL PLCL1 PPM1F PPP2CB PPP4R3A PREX1 PRKDC PRPF3 PRPF6 PSMC3 RGS10 SARNP SGCD SHMT1 SMARCD1 SMOC1 SSB STARD10 STOM TAF4 TBCC TGM2 THOC1 TPM1 TRIM9 TSR2 UBE2F UBE2L6 UBE2N UBE3A UCHL3 UROS USO1 USP14 USP4 USP47 VASP VAT1 WASHC4 WDR1 ZPR1

Column: ALZ-21-e14375-s003.xlsx-top_25_hubs_PDD-Hubs_M12
Genes (33): AP1AR APC2 ARHGEF12 BMERB1 BRSK1 CEP68 CHCHD3 CYP7B1 DDX3X DLST DNAJC10 DTX3 EDC3 FIG4 GABRA1 GRK5 JPH3 LZTR1 MRPL28 MRPL46 MTIF2 MTX2 NFS1 NME2 POLR2I PTPN9 RBM15 RIOX1 SLC13A5 SMIM12 SPTB SYNGAP1 SYP

Column: ALZ-21-e14375-s003.xlsx-top_25_hubs_PDD-Hubs_M15
Genes (35): ATP6V1A ATXN3 COPA COPB1 CSDE1 CUL4B DNASE2 DOCK7 DYNLT3 EFL1 EIPR1 FSD1 HDHD3 HLA-A HMOX2 HNRNPLL LRRC4B MTMR1 NF1 NRIP2 PLXNB1 PPFIA3 PRKCB PRPF31 PRR36 RASA4 RIC8A RPRD1A RPS6KC1 SGSM1 SPTLC1 TTLL12 UNC13A VPS8 VTI1B

Column: ALZ-21-e14375-s003.xlsx-top_25_hubs_PDD-Hubs_M13
Genes (34): ARID1A ARID4B ARPIN BROX CFDP1 CHTOP CNBP CNOT7 COPS7B DDX21 DDX23 EVL GLMN HDAC1 IVNS1ABP KDSR KIF5C LSM12 NAA10 NUCLEOLIN OSBPL1A PARP1 PLCB2 PSIP1 RBBP5 ROCK1 SF3A3 SGTA SMC1A SNRPC TRMT5 UBE2R2 WBP11 ZNF512B

Column: ALZ-21-e14375-s003.xlsx-top_25_hubs_PDD-Hubs_M14
Genes (45): AACS AARSD1 ABHD16A ACSBG1 AKAP10 C9orf72 CIAO2A COPE DCLK1 DGKQ EDC4 FRY GCN1 GPHRA HSDL1 LMAN2 MROH1 MRPS34 MTX1 NCEH1 NTRK2 PDE1B PEX11B PHYHIP PIP5K1C PISD PJA1 PNMA8A PPP2R2C PRKRA PTDSS2 RAB30 RAPGEF4 RIPOR1 SH2D3C STT3B TCAF1 TMEM43 TRAP1 TSFM TUBB TUBB4B WDR7 XKR4 YIPF5

Column: ALZ-21-e14375-s003.xlsx-top_25_hubs_PDD-Hubs_M16
Genes (24): BRI3BP CADM1 COX6B1 DAD1 EMC2 FAAH LINGO2 MBLAC2 MT-CO3 NCALD NUBP2 NUDT19 PGS1 PHAF1 PLD3 RTN4RL2 SARS2 SDHAF2 SFT2D2 SLC22A17 SLC25A19 TCP11L1 TMEM160 TPRG1L

Column: ALZ-21-e14375-s003.xlsx-top_25_hubs_PDD-Hubs_M17
Genes (14): AHSG APOH EMILIN2 FAM171B KLKB1 PDXDC1 PLG RGS19 SCG3 SELENOF STAU1 STOML2 TMOD1 TNIP1

Column: ALZ-21-e14375-s003.xlsx-top_25_hubs_PDD-Hubs_M18
Genes (29): AAMDC AGO3 AHCY ARL3 ATOX1 BDH2 BZW1 CAB39 CMAS CMBL DDT GLO1 GSTM3 GUSB HMBS HSP90AA1 LZIC NUTF2 PADI2 PCMT1 PFN1 PGD PRDX1 PRDX3 PRDX6 PRTFDC1 S100A13 SERPINA3 SERPINB1

Column: ALZ-21-e14375-s003.xlsx-top_25_hubs_PDD-Hubs_M19
Genes (24): ACY3 ADK CD109 CORO1B CTPS2 DPP9 EIF2S1 FAH GTF2F2 HARS1 INPP1 KYAT1 MAPK3 NANS NARS1 NPLOC4 NUDT12 PPAT PTGR2 SAT2 SCRN1 SFPQ UFC1 WWC3

Column: ALZ-21-e14375-s011.xlsx-AD-your_genelist_input
Genes (118): ABI1 ABR ACTB ACTN1 ACTN2 ACTR2 ADCY1 ADGRL1 ADGRL3 APP ATAD1 BCAS1 BTBD8 CADPS2 CAMK1 CAMK2B CAMKV CAST CDH13 CDH8 CDK5 CLU CNR1 CORO1A CPEB4 CPLX1 DGKI DLG1 DLGAP4 DNAJC6 DOC2B EEF1A2 EIF3A EIF4G1 FGA FGB FLRT3 GABRA5 GABRB1 GABRB2 GABRB3 GAD2 GAP43 GLRB GNB5 GRIA4 GRIK2 GRIN2B GRK2 GRM2 GRM3 GSG1L GSK3B HNRNPD HOMER1 HOMER2 HPCA ITGA3 KCNA2 KCND3 MECP2 NCS1 NECTIN1 NF1 NOS1 NPTX2 NRN1 NSMF NTN1 NUMB OLFM1 PACSIN1 PAK3 PLCB1 PLEKHG5 PLG PNKD PPP1R9A PRKAR1A PRKAR2B PRKCE PTPRD RAB3C RAB6B RAB8B RAC3 RPH3A RPS18 SEPTIN3 SEPTIN5 SH3GL1 SH3GL2 SH3GL3 SLC17A7 SLC30A3 SLC32A1 SNAP25 SORCS3 SPTBN1 SPTBN2 STX1A STXBP1 SV2B SYN1 SYNE1 SYNGAP1 SYNPO SYPL1 SYT1 SYT12 SYT2 TUBB UNC13A VAMP7 VGF WASF3 WFS1 WNT5A

Column: ALZ-21-e14375-s011.xlsx-AD-gene_hgnc_id
Genes (117): ABI1 ABR ACTB ACTN1 ACTN2 ACTR2 ADCY1 ADGRL1 ADGRL3 APP ATAD1 BCAS1 CADPS2 CAMK1 CAMK2B CAMKV CDH13 CDH8 CDK5 CLU CNR1 CORO1A CPEB4 CPLX1 DGKI DLG1 DLGAP4 DNAJC6 DOC2B EEF1A2 EIF3A EIF4G1 ERC2 FGA FGB FLRT3 GABRA5 GABRB1 GABRB2 GABRB3 GAD2 GAP43 GLRB GNB5 GRIA4 GRIK2 GRIN2B GRK2 GRM2 GRM3 GSG1L GSK3B HNRNPD HOMER1 HOMER2 HPCA ITGA3 KCNA2 KCND3 MECP2 NCS1 NECTIN1 NF1 NOS1 NPTX2 NRN1 NSMF NTN1 NUMB OLFM1 PACSIN1 PAK3 PLCB1 PLEKHG5 PLG PNKD PPP1R9A PRKAR1A PRKAR2B PRKCE PTPRD RAB3C RAB6B RAB8B RAC3 RPH3A RPS18 SEPTIN3 SEPTIN5 SH3GL1 SH3GL2 SH3GL3 SLC17A7 SLC30A3 SLC32A1 SNAP25 SORCS3 SPTBN1 SPTBN2 STX1A STXBP1 SV2B SYN1 SYNE1 SYNGAP1 SYNPO SYPL1 SYT1 SYT12 SYT2 TUBB UNC13A VAMP7 VGF WASF3 WFS1 WNT5A

Column: ALZ-21-e14375-s011.xlsx-AD-gene_symbol
Genes (118): ABI1 ABR ACTB ACTN1 ACTN2 ACTR2 ADCY1 ADGRL1 ADGRL3 APP ATAD1 BCAS1 BTBD8 CADPS2 CAMK1 CAMK2B CAMKV CDH13 CDH8 CDK5 CLU CNR1 CORO1A CPEB4 CPLX1 DGKI DLG1 DLGAP4 DNAJC6 DOC2B EEF1A2 EIF3A EIF4G1 ERC2 FGA FGB FLRT3 GABRA5 GABRB1 GABRB2 GABRB3 GAD2 GAP43 GLRB GNB5 GRIA4 GRIK2 GRIN2B GRK2 GRM2 GRM3 GSG1L GSK3B HNRNPD HOMER1 HOMER2 HPCA ITGA3 KCNA2 KCND3 MECP2 NCS1 NECTIN1 NF1 NOS1 NPTX2 NRN1 NSMF NTN1 NUMB OLFM1 PACSIN1 PAK3 PLCB1 PLEKHG5 PLG PNKD PPP1R9A PRKAR1A PRKAR2B PRKCE PTPRD RAB3C RAB6B RAB8B RAC3 RPH3A RPS18 SEPTIN3 SEPTIN5 SH3GL1 SH3GL2 SH3GL3 SLC17A7 SLC30A3 SLC32A1 SNAP25 SORCS3 SPTBN1 SPTBN2 STX1A STXBP1 SV2B SYN1 SYNE1 SYNGAP1 SYNPO SYPL1 SYT1 SYT12 SYT2 TUBB UNC13A VAMP7 VGF WASF3 WFS1 WNT5A

Column: ALZ-21-e14375-s011.xlsx-DLB-your_genelist_input; ALZ-21-e14375-s011.xlsx-DLB-gene_hgnc_id; ALZ-21-e14375-s011.xlsx-DLB-gene_symbol
Genes (149): ABI1 ABL1 ABR ACTN1 ACTR2 ADD1 ADD2 ADGRB1 AKAP5 APP ARC ARF4 ARF6 ARHGAP44 ATP6V1G2 BCR CABP1 CACNG2 CACNG3 CAMK2B CAMKV CDH2 CDK5 CHMP2B CLCN3 CLSTN2 CLTA CNIH2 CNR1 CPLX1 CPLX2 CPLX3 CPT1C CYFIP2 DGKB DGKI DGKZ DLG1 DLG2 DLGAP1 DLGAP4 DNAJC6 DNM1 DOC2B EIF3A EIF3B EIF4EBP2 EIF4G1 FLRT3 FRRS1L GABRA1 GABRA5 GAD1 GAD2 GLRA3 GLRB GNB5 GRIA2 GRIA3 GRIA4 GRIK2 GRIN1 GRIN2A GRK2 GRM7 GSG1L HOMER1 ITGA5 ITGB1 KCNB1 KPNA1 LAMP1 LRFN2 LRRTM2 LZTS1 MECP2 MTOR NAPA NF1 NLGN1 NLGN3 NLGN4X NOS1 NPTN NPTX2 NRN1 NTN1 NUMB OPHN1 OPRM1 PACSIN1 PACSIN2 PAK3 PAK5 PDYN PFN1 PFN2 PHB2 PIN1 PLAT PLCB1 PLCB3 PPFIA4 PPP3CC PRKAR1A PRKCE PRKCG PTPRD QKI RAB11A RAB33B RAB3C RAB5B RAC1 RAPGEF4 RPH3A RPL10A RPS21 RTN4 SEC22B SEPTIN6 SGTA SH3GL1 SH3GL3 SHANK2 SLITRK4 SNAP25 SNAP47 SNAP91 SNX27 SORCS3 SPARCL1 STAU1 SYNE1 SYPL1 SYT12 SYT2 SYT4 TPRG1L TSC1 TUBB TUFM UNC13C USP46 USP8 VGF VPS35 WASF3 YWHAQ

Column: ALZ-21-e14375-s011.xlsx-PDD-your_genelist_input; ALZ-21-e14375-s011.xlsx-PDD-gene_symbol
Genes (92): ABR ADAM23 AKR1A1 APP ARFGAP1 ARFGEF2 ATP2B3 BTBD8 CACNG3 CADPS2 CALB2 CAMK2B CAP2 CDKL5 CORO1A CPT1C CTNND1 CTNND2 CYFIP1 DGKB DGKE DLGAP1 DLGAP3 DNAJC5 DNAJC6 DNM3 EEF1A2 EFNB2 EIF4G1 FLOT1 FRMPD4 GABRA1 GABRA3 GAD2 GNB5 GPC4 GRIA4 GRIK2 GRIN2A GRIP2 GRK2 GRM2 GSG1L GSK3B GUCY1A1 IQSEC3 ITGA3 KCNC3 KCND2 LGI1 LIN7A LRFN5 LRRC7 MAPK1 MECP2 NETO2 NF1 NOS1 NRP2 NSG1 PENK PLAT PLEKHG5 PPP1R1B RAB26 RIMS4 RTN3 SCAMP5 SGTA SH3GL1 SH3GL3 SHANK1 SHISA7 SLC17A7 SLC1A2 SLC6A11 SLC6A17 SLITRK1 SPTBN1 SST STXBP1 SYNJ1 SYNPO SYT11 SYT2 TNIK UNC13C VCP VGF WASF1 WASF3 WFS1

Column: ALZ-21-e14375-s011.xlsx-PDD-gene_hgnc_id
Genes (91): ABR ADAM23 AKR1A1 APP ARFGAP1 ARFGEF2 ATP2B3 CACNG3 CADPS2 CALB2 CAMK2B CAP2 CDKL5 CORO1A CPT1C CTNND1 CTNND2 CYFIP1 DGKB DGKE DLGAP1 DLGAP3 DNAJC5 DNAJC6 DNM3 EEF1A2 EFNB2 EIF4G1 FLOT1 FRMPD4 GABRA1 GABRA3 GAD2 GNB5 GPC4 GRIA4 GRIK2 GRIN2A GRIP2 GRK2 GRM2 GSG1L GSK3B GUCY1A1 IQSEC3 ITGA3 KCNC3 KCND2 LGI1 LIN7A LRFN5 LRRC7 MAPK1 MECP2 NETO2 NF1 NOS1 NRP2 NSG1 PENK PLAT PLEKHG5 PPP1R1B RAB26 RIMS4 RTN3 SCAMP5 SGTA SH3GL1 SH3GL3 SHANK1 SHISA7 SLC17A7 SLC1A2 SLC6A11 SLC6A17 SLITRK1 SPTBN1 SST STXBP1 SYNJ1 SYNPO SYT11 SYT2 TNIK UNC13C VCP VGF WASF1 WASF3 WFS1

Column: ALZ-21-e14375-s004.xlsx-MMSE_decline-BA9
Genes (57): ACTR3B AGFG2 ARHGAP17 ARMCX2 BTBD17 CAMSAP2 CCN3 CTNNA3 DEK DPP6 DTNA EPB41L1 ETFRF1 GATB GFRA1 GPRC5C H1-3 HDAC4 KRT9 LARP4B LMF2 MBOAT2 MEGF6 MRPL2 MRPL21 MRPL39 MRPS22 MRPS27 NCAM2 NELFA NLGN4X NME1 NUP35 PAAF1 PALM PCDH9 PDLIM2 PGS1 PHYH PLD1 PLXNB1 PRKRA PSMD1 PTGR3 RHBDF1 RLBP1 SLC1A2 SLIRP SPATA20 SUPV3L1 TDRD7 TIMM22 TOP1 TUT1 UBE4A XYLT1 YES1

Column: ALZ-21-e14375-s004.xlsx-MMSE_decline-Unnamed_2
Genes (41): ACTR1A ARFIP1 ATXN10 C3AR1 CCDC91 CLDN11 CNN3 CORO2B DCTN5 DDX1 DGKH DLGAP4 DNAJA2 EPHX1 ERC2 ERG28 F10 FLG2 GK HBG1 HSP90AB1 ITGA2 LZTFL1 MAOA MFGE8 MIEN1 MNDA NEU3 NUDCD1 PLLP POLR3C POR RPL3 RPS27L SLC41A3 STRAP TEK TRAP1 TSPAN8 TUBA4A VPS45

Column: ALZ-21-e14375-s004.xlsx-MMSE_decline-BA24
Genes (408): ABCA9 ABHD14B ABI3BP ACADL ACBD7 ACSF2 ACTR5 ADAMTS1 ADAR ADD3 ADH1B ADIRF ADNP AEBP1 AFAP1L2 AFM AHNAK AHSG AKAP13 ALB ALDH1A2 ALDOB ALG5 ALG8 ANKRD17 ANXA2 AP3D1 APBB2 APLP1 APOC2 APOH APOL1 APPL2 ARHGEF28 ARMC10 ARMCX2 ASPH ASPN ATE1 ATP11C ATP2B4 AZI2 BAZ1B BBS4 BET1L BGN BMP2K BRD7 BRIX1 C12orf57 C1QB C4A C4B C7 CABIN1 CALD1 CALHM5 CARMIL2 CARS2 CAV1 CAVIN1 CAVIN2 CBLN4 CCNT1 CD55 CD93 CDC16 CDC40 CDC42EP4 CDC73 CDH11 CDK9 CEBPZ CES1 CFH CHAMP1 CHRDL1 CIRBP CISD3 CKM CKMT2 CLEC3B CLIC2 CLIC6 CNN2 COL12A1 COL14A1 COL1A1 COL1A2 COL4A2 COL6A1 COL6A2 COLEC12 COLGALT1 COMMD8 COXFA4L2 CP CPSF2 CRABP1 CRABP2 CRMP1 CSAD CST3 CTSS CYBRD1 DAB2 DARS1 DCN DDA1 DDX19A DES DET1 DIPK2A DIS3 DNAJB6 DPY19L3 DSP DTNA DTX3L ECE1 ECHDC3 EDC3 EDNRB EFCAB7 EIF2D ELMO2 ENY2 EPB41L1 EPB41L2 EPB41L5 EPHX1 ERMAP EXOSC10 F13A1 F9 FABP4 FAM120B FBLIM1 FBLN5 FCGR2A FGL2 FHL2 FHL5 FIP1L1 FKBP10 FKBP7 FKBP9 FLNA FN1 FOLR2 FOXK1 FRMD8 FYTTD1 GJA1 GMEB2 GNA11 GNG11 GNL2 GORAB GPRASP1 GRAMD2B GRK5 GSTM4 GULP1 H1-10 H1-3 HAAO HDAC1 HNRNPDL HNRNPR HS1BP3 HSD17B11 HSPB1 HVCN1 HYKK IFI16 IFIT2 IFT56 IGF2 IGFBP4 IGFBP6 IGFBP7 IL18 ING1 INTS4 IQGAP2 ITGA1 ITGA3 ITGA7 ITGB1 JCHAIN JTB KDM3B KIF1C KLKB1 KMT2A KRAS KRI1 KRR1 LAMB1 LDAH LGMN LIMA1 LMNA LMOD1 LPCAT3 LPIN2 LRRC17 LTBP1 LUM MAN2A1 MAP4K5 MAPK4 MAPK7 MCM3AP MED21 MFAP1 MFGE8 MGARP MID1 MLC1 MMP14 MPND MRC1 MRPL10 MRPL34 MYH9 MYOF MYT1L NANP NBN NCF2 NCOR2 NEK4 NELFA NELFB NELFCD NEMF NEXN NIBAN1 NID1 NOC2L NOSTRIN NOTCH2 NPL NPNT NTN1 NUCLEOLIN NUP37 OCLN OLFML3 OMA1 OMD ORM2 P2RX4 PALLD PALM2AKAP2 PAMR1 PARL PARN PARP14 PARP9 PAXIP1 PCDHGA3 PCDHGB5 PCF11 PDIA5 PDLIM1 PECR PHKG1 PIK3C2A PITPNC1 PKP2 PLA2G4C PLAC9 PLEC PLEKHO1 PLIN1 PML POFUT1 POLR2C POMP PON1 PPBP PPFIBP1 PPP6R3 PRELP PROCR PRPF6 PRR12 PSMC3 PSMC5 PSMD11 PSMD9 PTK7 PTPN13 PTPN6 PVR PXN PYCR1 QSOX1 RAB13 RAB27A RAB34 RAB3IL1 RADIL RAI14 RALGPS2 RBBP7 RBPMS RER1 RHCE RIPK1 RLIG1 RNASE4 RNASEL RNF40 RNPC3 RPA2 RPL26 RPL30 RPS4Y1 RPS6KA4 RUVBL1 SDC3 SEC24D SECISBP2 SELENOS SENP7 SERPINA7 SERPINF1 SERPING1 SETD1A SETMAR SFXN2 SH3BP5 SH3BP5L SH3D19 SLC13A3 SLC15A2 SLC15A4 SLC16A6 SLC1A2 SLC20A2 SLC4A2 SNRNP40 SNX33 SORBS2 SPCS3 SRSF7 SSH3 SUDS3 SULT1B1 SVIL SYNE2 SZT2 TAGLN TCF20 TCN2 TF TGM2 THADA THBS1 THSD7A TIMP3 TJP2 TMA16 TMOD1 TNIK TNRC6B TNS1 TNS2 TNS3 TNXB TP53BP1 TP53I11 TP53RK TRIOBP TRMT10C TSSC4 TTR TUT7 TXNDC5 UACA UBAC1 UBE2J1 UBE2L6 UBR5 UBXN2A UGT8 UPF3B VAMP5 VCAM1 VIM VTN VWF WDR70 WWOX XIAP XRN1 YTHDC1 ZBED1 ZC3HAV1 ZFPL1 ZNF148 ZNF512 ZRANB2 ZSCAN18

Column: ALZ-21-e14375-s004.xlsx-MMSE_decline-Unnamed_6
Genes (74): ABCA3 ABHD10 ACBD3 ACVR1B ALDH5A1 ATG5 ATP6V1C1 ATP6V1F BICD1 BLTP2 C2CD2 CCDC186 CHML CNOT10 COX11 DARS2 DDX6 DIRAS2 DNAJC6 DZIP3 EEPD1 EIF3F ENPP4 FH GGA3 GGCX GID8 GRIK2 HACD2 HDAC5 HEATR6 HSPA13 IFT122 INPPL1 IQSEC3 KCNH1 KIF21B LIN7A LRRC8C LSM14B MON1A MRPL50 MRRF MSTO1 MTMR7 NDUFC1 NISCH NPRL2 NUP107 PNMA8B POLR3A PPP1R13B PPP2R1A PPP2R5E PRDM8 PRDX3 REEP2 RICTOR RPRD2 RPS15A SEC24A SNX13 SPIRE1 SSR1 STMN4 TDRP TOMM34 TOMM40L TRAPPC10 TRIAP1 TUBGCP2 UBASH3B VLDLR YTHDF2

Column: ALZ-21-e14375-s004.xlsx-MMSE_decline-BA40
Genes (205): ABCA3 ADAM22 ADARB1 ADD3 AIFM1 AK1 AMT ANKLE2 APOA4 APPL2 ARMH3 ARVCF ATP13A1 ATP5F1E BMPR2 BRCC3 C19orf12 C8orf33 CAB39 CCDC32 CDC42EP4 CDH19 CDS2 CLIP2 CNBP CNN1 CNN2 CNN3 CNOT12 CNPY2 CNTNAP2 COL11A1 COMTD1 COQ6 CRK CSNK2B CYB5B CYTH2 DENND5B DGLUCY DIP2C DOCK3 DPH5 DRG2 EMC6 EML4 ENDOG ENTPD6 EPHA5 ERICH3 EXOSC10 FAM120B FBXL15 FEZ1 FHL1 FHL5 FRMPD4 FUS GAB2 GAN GGT7 GNA12 GNG11 GSN HAAO HECTD4 HSDL2 HSPB1 HTRA1 IFT43 IK ITPK1 JAM2 KCND2 KCNMA1 KIF2A KLHL36 KLK6 KSR2 LAGE3 LARP4B LPIN2 LPP LRP1 LRRC8A LRSAM1 MAPKAPK2 MAPRE3 MCRIP1 METTL5 MICU3 MIOS MPDZ MROH1 MRPL43 MRPL54 MRPS6 MTA1 NAT10 NBN NCBP2 NDE1 NDRG4 NFKBIA NFYB NTN1 NUBPL NUMB NUP160 OGFOD2 OSBPL10 PAIP1 PARP4 PCDH8 PCDH9 PFKFB3 PHF5A PIGX PIK3C2A PIP4P1 PKIA PLAA PLEC PLEKHO1 PLPBP PPDPF PPFIBP2 PPIP5K2 PPP1R8 PPP2R2A PRKCB PRKN PRRT2 PSMC3 PTGR3 PXN QSOX1 RAB13 RAB33A RBM12B RBMS1 RICTOR RNF141 RRAGC RTN4R SCAMP4 SCN2B SCN3B SCO1 SEPSECS SEPTIN5 SEPTIN9 SERINC1 SH3GL2 SHMT1 SIRAL1 SLC17A5 SLC1A4 SLC41A3 SLC6A11 SMARCA1 SMARCA4 SMCHD1 SNAP91 SNRPA1 SNTA1 SORT1 SPART SPIN1 SPTB SQSTM1 STK3 SVOP TACO1 TARDBP TBC1D23 TDRD7 TENM2 TFG TGFB1I1 THNSL1 THUMPD3 TM9SF3 TMED2 TMEM87A TNS3 TOMM40 TPMT TRAPPC8 TRIM25 TRMT2A UBLCP1 UCHL3 USP25 USP31 VAMP2 VPS11 VPS25 VPS36 VPS37C WDFY3 WDR45 WDR54 YY1 ZNF598

Column: ALZ-21-e14375-s004.xlsx-MMSE_decline-Unnamed_10
Genes (50): AFG1L AMZ2 ANK3 ANKH ASPNAT CADM1 CALML3 CALU CDC26 CHCHD1 CHI3L1 COQ10B CTBP2 DHRS7B EMC10 FNTB GMPPA GNB4 HCN1 IAH1 ISCU ISLR2 KCNJ4 LDHD MAP1S MIB1 MIGA1 MYO18A NRN1 NXT1 PDPK1 POLDIP2 PRPS2 RAB26 RAB3B RHOQ RPL17 SAR1B SLC44A2 SLIRP SMIM12 SNX24 SYNJ1 TAFA2 TBCD TMED1 TPGS1 TTC39B UBE2D2 WASHC3

Column: ALZ-21-e14375-s004.xlsx-last_MMSE-BA9
Genes (102): AASDHPPT ABHD6 AGPAT1 AGTRAP AKAP7 ARC ARF4 ARL2 ATP5PB ATP5PD ATP5PO C9orf72 CACNG3 CALD1 CASP7 CENPV CIT CNNM1 COL6A1 COL6A2 CORO2B COX5A COX7A2 DCN DCP1A DDOST DGKH DNM1 EEF1B2 EGFL7 EIF2AK4 EIPR1 FBLN5 FKBP7 GABBR1 GABRB2 GDAP1L1 GLRX5 GRIA3 GRIA4 HABP4 HBG1 HPF1 HSDL1 IDH3B LDAH MGAT1 MRPL16 MT-ND4 MTFR1L MYL9 NDUFA8 NDUFA9 NDUFB3 NDUFB5 NDUFV1 NELL2 NRP1 PAPLN PEX11B PIGX PLD2 PLGRKT PPM1L PROS1 RAB27B RAB39B RAB9B RNMT RPL18A RPN2 RPS2 S100A10 SAMM50 SAR1A SARM1 SCAMP5 SCN3B SEPTIN9 SHANK3 SIGMAR1 SLC25A1 SLC25A23 SLC25A24 SLC25A3 SLC2A1 SLC5A3 SNAP47 SNX32 SNX7 TMED10 TMED2 TMEM181 TMT1A TPD52L1 TUBA4B UACA UQCRC2 VMA22 YIF1B ZDHHC2 ZW10
